Paper: PMC11477306
Source: Rummagene, which extracts columns of genes from supplementary tables. Genes are given as human symbols even where the study used another organism, and not in the table's order.

Column: ijms-25-10301.nxml-Table_5-Gene
Genes (14): ALDH1B1 BEND6 CDH1 COL1A1 DEPDC1 FGF5 HIF1A HTRA3 SNAI1 SNAI2 TWIST1 VIM ZEB1 ZEB2
